Gene lists read by software from the paper's tables and supplementary files (Rummagene). Names were converted to human gene symbols, whatever the organism studied; row order is not kept.

Genes (13): EYS, USH2A, PCARE, HGSNAT, GRM6, RPGRIP1, RGS9BP, ABCA4, CEP78, FAM161A, ATXN7, CDHR1, PRPF31
Column: 41525_2021_Article_261.nxml--Gene
Caption: analysis and in vitro functional assays, we identified a genetic cause of disease in **2**  Overview of pathogenic variants in genetically solved casesABCA4ATXN7C21ORF2CDHR1CEP78EYSFAM161AGRM6HGSNATPCARERGS9BPRPGRIP1PRPF31USH2A

Paper: PMC8602293
